Paper: PMC2896678
Gene lists read by software from the paper's tables and supplementary files (Rummagene). Names were converted to human gene symbols, whatever the organism studied; row order is not kept.

Column: JBB2010-426479.nxml--Gene
Caption: by at least one of the centrality measures are analyzed in more detail in **Table 1**  Predicted 56 genes related to IFN-γ and vaccine networksDTNFNFKB1IL6IL8IL10IL4MAPK1IL2VEGFA*TP53*BCL2*AKT1*MAPK8INSMAPK14CSF2FASCCL2IFNA1EGFR*JUND*KITLG*CCL5CD4EGF*CRPSTAT3*IL5IL13IL7EIF2AK2CD28HSPD1SILVIL21IL18HBEGFCD46CD40PSG2GAD1IL15C3PRF1ZAP70CD40LGGNLYPTPN11CD86CCR5HSPA4TPBGKLK3CD8ACD80LTA
Genes (47): C3 CCL2 CCL5 CCR5 CD28 CD4 CD40 CD40LG CD46 CD80 CD86 CD8A CRP CSF2 CXCL8 EIF2AK2 FAS GAD1 GNLY HBEGF HSPA4 HSPD1 IFNA1 IL10 IL13 IL15 IL18 IL2 IL21 IL4 IL5 IL6 IL7 INS KLK3 LTA MAPK1 MAPK14 MAPK8 NFKB1 PMEL PRF1 PSG2 PTPN11 TNF TPBG ZAP70
